Paper: PMC4489167
Source: Rummagene, which extracts columns of genes from supplementary tables. Genes are given as human symbols even where the study used another organism, and not in the table's order.

Column: edmcr-2015-150025.nxml--Unnamed_0
Caption: AKT1, AKT2, IGFR-1, IGFR-2, PDGFRA, PDGFRB, cMET, FGFR2, FGF23, KLOTHO and x-linked-phosphate-regulating endopeptidase (PHEX) (**Table 1**)  Sequence of primers. The sequence of primers was run on BLAST to exclude those that would amplify undesired genes18SrRNAERK1ERK2mTOREGFRMEK1MEK2VEGFR3AKT1AKT2IGFR1IGFR2PDGFRAPDGFRBcMETFGFR2FGF23KLOTHPHEX
Genes (14): AKT1, AKT2, EGFR, FCGR1A, FGF23, FGFR2, FLT4, MAP2K1, MAP2K2, MAPK1, MAPK3, PDGFRA, PDGFRB, PHEX
